Paper: PMC9250553
Gene lists read by software from the paper's tables and supplementary files (Rummagene). Names were converted to human gene symbols, whatever the organism studied; row order is not kept.

Column: v1.xml-Table_1-Name
Genes (9): CNTF, EGF, GDNF, HGF, MANF, NGF, SERPINF1, TFF2, VIP
